Source: Rummagene, which extracts columns of genes from supplementary tables. Genes are given as human symbols even where the study used another organism, and not in the table's order.

Genes (78): RIPK1 SERPINE1 PTGS2 CALM1 SP1 PLAU PARP1 DDIT3 HIF1A TLR4 GFAP ALB APP ACE HBEGF IL1B ADIPOQ NFKBIA CCL3 VEGFA IL17A RB1 PIK3CG JUN CASP3 PPARG JUNB MPO VDR PLAT AGER NFE2L2 CD14 NFKB1 SOD1 IL6 ICAM1 APOE RELA GPX1 NOS3 FOSB JAK2 NOS2 TNF CCL2 SIRT1 STAT3 BCL2 H2AX MAPK3 CEBPB IL10 NR3C2 HMGB1 CD40 AGT CSF2 SELE FOS CAT CASP9 BBC3 POU5F1 CREB1 HSPA1A ATM SOD2 EGR1 TP53 CYCS IGF1 EPO GOT1 JUND MMP9 CXCL10 MAPK1
Column: ECAM2021-9834856.nxml--Gene
Caption: CI-related genes, we streamlined 78 overlapping genes while constructing the gene network (Figure 2(b), **Table 3**  A list of the compound and disease common target proteinPTGS2TNFCASP3NOS2RELAPPARGIL6BCL2NFKBIAIL1BCATMAPK1CASP9MAPK3TP53PARP1JUNVEGFANFE2L2SOD1MMP9ICAM1SOD2NOS3CSF2CYCSMPOHIF1AAPPIL10CCL2FOSNFKB1STAT3AGTCD40EGR1CXCL10SELECEBPBTLR4EPOSERPINE1JAK2CCL3NR3C2CALM1RB1IGF1APOEBBC3ATMCD14H2AFXRIPK1VDRPLAUADIPOQGOT1PIK3CGHSPA1AFOSBGFAPGPX1HBEGFIL17AJUNBJUNDDDIT3SIRT1HMGB1ALBPLATCREB1ACEAGERSP1POU5F1

Paper: PMC8064780
